Paper: PMC10177210
Gene lists read by software from the paper's tables and supplementary files (Rummagene). Names were converted to human gene symbols, whatever the organism studied; row order is not kept.

Column: cancers-15-02448.nxml--Target
Caption: selected clinical trials of combination strategy of immunotherapy/targeted therapy with chemotherapy are listed in **Table 1**  Selected clinical trials of combination strategy of immunotherapy/targeted therapy with chemotherapyPD-1PD-L1CTLA-4LAG3CXCR4CCR2PARPEGFRVEGF
Genes (7): CCR2, CD274, CTLA4, CXCR4, EGFR, LAG3, VEGFA
